Source: Rummagene, which extracts columns of genes from supplementary tables. Genes are given as human symbols even where the study used another organism, and not in the table's order.

Genes (13): AADAT CD80 CD86 CFB EMP1 GAPDH GBP2 IDO1 MRC1 PTX3 SLC3A2 SLC7A5 TJP1
Column: fimmu-13-1089200.nxml--Gene
Caption: Universal SYBR qPCR Master Mix (Q711-00, vazyme, Nanjing, China). Primers used are listed in **Table 1**  Sequences of the gene-specific primersGAPDHil-6ZO-1Muc2IDO-1TDO-2KAT2SLC3A2SLC7A5H2-D1SerpinG1GBP2CFBH2-T23S100a10EMP1PTX3CD16CD32CD80CD86CD206YM-1TGF-β

Paper: PMC9908955
